Paper: PMC12251633
Source: Rummagene, which extracts columns of genes from supplementary tables. Genes are given as human symbols even where the study used another organism, and not in the table's order.

Column: sensors-25-04068.nxml-Table_4-PHM2010_Dataset
Genes (5): C6 C4A C3 C2 C5
